Paper: PMC4647470
Source: Rummagene, which extracts columns of genes from supplementary tables. Genes are given as human symbols even where the study used another organism, and not in the table's order.

Column: 12864_2015_2119_MOESM5_ESM.docx-0-Gene_symbol
Genes (8): TRPC5OS DEFB107B HEPN1 C10orf95 DCAF16 KLLN FANCF DEFB107A
